Paper: PMC11045931
Gene lists read by software from the paper's tables and supplementary files (Rummagene). Names were converted to human gene symbols, whatever the organism studied; row order is not kept.

Column: Table_1.xlsx-Table_S2-Supplementary_Table_2_Differential_genes_associated_with_the_immune_microenvironment
Genes (44): CCL4L2, CXCR4, NPR1, FCGR3A, TYROBP, CD244, CYBB, C3AR1, TLR8, HLA-DPB1, TGFBR1, OLR1, RXRG, IL20RA, AVPR1A, CXCL1, BTC, CD86, CCL3, CD28, IFI30, LYZ, HLA-DMA, MSR1, MARCO, CTSS, IL10, INHBB, FPR1, RNASE2, TLR7, TLR2, S100A8, VCAM1, PTPRC, HLA-DPA1, ADCYAP1R1, FCGR3B, CCR1, SEMA3A, FCER1G, OSM, BTK, HLA-DMB
